Paper: PMC6317956
Source: Rummagene, which extracts columns of genes from supplementary tables. Genes are given as human symbols even where the study used another organism, and not in the table's order.

Column: CAS-110-443-s001.docx-0-Gene_symbol
Caption: Detailed methods of each of the above sections are described in “**Document S1**  Click here for additional data file
Genes (192): ABI3BP, ADAM12, ADAMTSL1, ADGRF1, ADGRG3, AGAP1, AGBL2, AHNAK2, ALDH8A1, AMPD1, ANKRD30A, ANKRD36B, ARHGEF10L, ARHGEF2, ARHGEF35, ARMC5, ATF3, ATP6V0D1, ATP8A2, BET1L, BHMT, C10orf120, C11orf21, CABCOCO1, CCIN, CCL16, CCNL1, CDH1, CENPN, CEP295, CFAP119, CFAP46, CFAP61, CFAP74, CHRD, CNP, COL4A2, COQ10B, CPB1, CRTAP, CRYGB, CRYM, CYP4Z1, DDI2, DEF6, DEFB106B, DMRTC1, DUS3L, ECHDC2, ECSCR, EDARADD, EDN1, EIF5, ELF1, ENO1, ETNK1, FAM133A, FAM163A, FAM9B, FBLIM1, FCN3, FGF5, FOXK2, FOXL1, FOXL2, GATA2, GGA1, GLI1, GNG13, GON4L, GPR153, GPR39, GPR87, GRIK3, HIC2, HLA-A, HORMAD1, JAKMIP3, JUND, KDM4B, KDM6B, KIF3A, KNG1, KRT76, LBX2, LCA5L, LGI4, LOXL3, LUC7L, LY6G5C, MACF1, MAOB, MAPK8IP3, MAS1, MATN4, MISFA, MLF1, MMACHC, MMP28, MORC1, MPP3, MRTFB, MT-ND1, MTERF4, MYL1, MYO1B, NAA16, NAB2, NKAIN2, NMUR1, NOS1, NPIPB5, NR4A3, NRSN1, OR10P1, OR11H6, OR52N5, OR5B3, PAPOLB, PAX3, PCDH11X, PDPK1, PDZRN4, PHLDB1, PIK3C2G, PLLP, PODXL2, PPIP5K1, PPP1R2, PRH2, PRR36, PTPRD, RAE1, RASGRF1, RGS16, RMND5A, RNF24, ROR2, RPL9, RPS23, RPS6KA6, S100A16, SETD1B, SGCD, SHANK2, SLC15A1, SLC17A2, SLC1A2, SLC4A1, SLITRK2, SLPI, SMCHD1, SNAI1, SNCA, SPDEF, SPRY3, SRP19, ST18, STX5, SULT6B1, SUSD2, SYCE1, SYNE1, TARDBP, TCF25, TENT4B, TEX35, TMCC2, TRA2B, TRIM4, TSPAN32, UBE2I, UBTFL1, UBXN11, USE1, USP32, UXT, VAC14, VSIG8, VSTM2B, WDR17, WNT7B, XCL1, YAE1, ZBTB24, ZFAND2A, ZFP91, ZNF394, ZNF471, ZNF511, ZNF586, ZNF630

Column: CAS-110-443-s001.docx-1-Gene_symbol
Caption: Detailed methods of each of the above sections are described in “**Document S1**  Click here for additional data file
Genes (151): ABLIM3, ACTL7A, ADA, ADAM21, AGBL5, AKAP14, AKR7A2, AKR7L, ANKIB1, ANP32A, AP1M1, ARHGEF39, ARID1B, ASPSCR1, ASTE1, ATF7IP, ATG9B, ATMIN, ATP1A2, BMP5, BPI, BSDC1, C1orf167, CA6, CBX1, CD177, CECR2, CHRNB3, COPS8, COPS9, COX10, CPSF4L, CRHR2, CRYBB3, CSTF2T, DDX17, DEFB123, DICER1, DIO2, DPAGT1, DYNLT1, DZIP3, EBPL, EIF2A, ENTPD5, ERCC4, FAM110D, FBXO25, FBXO34, FLOT1, GASK1A, GCOM1, GJB6, GOPC, GPR142, GPR31, GTPBP10, H4C12, INMT, JRKL, KATNIP, KCNMA1, KIF5C, KRT83, L3MBTL1, LCNL1, LGALS2, LRIG2, LRRC19, MAD2L1BP, MAGEB5, MED28, METTL18, MGA, MPRIP, MST1, MZB1, NDOR1, NEK9, NEMP2, NFASC, NMRK1, NPHP4, NRP1, NT5M, NUDT2, NUDT6, OR8D2, PAX7, PCDHGA8, PDE1A, PIP4P2, PLPPR3, POLH, PPP4R3B, PRKAA1, PRRG3, PTPRG, RAD51D, RALA, RBFOX2, RBM11, RBM12B, RFC3, RHCG, RIMBP3, RPS17, RTF2, SCARA5, SCRT2, SDHC, SHARPIN, SIRPB2, SLC8A3, SNRPN, SOWAHC, SOX15, SPATA2, ST8SIA5, SYT2, SYT6, TDRD10, THPO, TIGD2, TK1, TKFC, TLN2, TMEM218, TMEM255B, TMPRSS15, TNRC6A, TPH2, TRABD2B, TRIM3, TSEN2, TSSK4, TTC32, UQCRC2, USP45, VSIG10L, WDR5B, WNT9B, XRN2, ZNF154, ZNF213, ZNF302, ZNF333, ZNF442, ZNF623, ZNF646, ZNF713

Column: CAS-110-443-s001.docx-4-
Caption: Detailed methods of each of the above sections are described in “**Document S1**  Click here for additional data file
Genes (89): ABCA1, ABCA12, ABCA13, ABCA2, ABCA3, ABCA4, ABCA9, ABCB1, ABCB11, ABCB4, ABCB5, ABCB6, ABCC1, ABCC10, ABCC11, ABCC12, ABCC2, ABCC3, ABCC4, ABCC5, ABCC6, ABCD1, ABCD3, ABCD4, ABCF1, ABCG2, ABCG8, ACTB, AQP1, AQP7, AQP9, ATP6V0C, ATP7A, ATP7B, B2M, GAPDH, HPRT1, MVP, RPL13A, SLC10A1, SLC10A2, SLC15A1, SLC15A2, SLC16A1, SLC16A2, SLC16A3, SLC19A1, SLC19A2, SLC19A3, SLC22A1, SLC22A2, SLC22A3, SLC22A6, SLC22A7, SLC22A8, SLC22A9, SLC25A13, SLC28A1, SLC28A2, SLC28A3, SLC29A1, SLC29A2, SLC2A1, SLC2A2, SLC2A3, SLC31A1, SLC38A2, SLC38A5, SLC3A1, SLC3A2, SLC5A1, SLC5A4, SLC7A11, SLC7A5, SLC7A6, SLC7A7, SLC7A8, SLC7A9, SLCO1A2, SLCO1B1, SLCO1B3, SLCO2A1, SLCO2B1, SLCO3A1, SLCO4A1, TAP1, TAP2, VDAC1, VDAC2

Column: CAS-110-443-s001.docx-5-
Caption: Detailed methods of each of the above sections are described in “**Document S1**  Click here for additional data file
Genes (89): ABCB1, ABCC1, ABCC2, ABCC3, ABCC5, ABCG2, ACTB, AHR, AP1S1, APC, AR, ARNT, ATM, B2M, BAX, BCL2, BCL2L1, BLMH, BRCA1, BRCA2, CCND1, CCNE1, CDK2, CDK4, CDKN1A, CDKN1B, CDKN2A, CDKN2D, CLPTM1L, CYP1A1, CYP1A2, CYP2B6, CYP2C19, CYP2C8, CYP2C9, CYP2D6, CYP2E1, CYP3A4, CYP3A5, DHFR, EGFR, ELK1, EPHX1, ERBB2, ERBB3, ERBB4, ERCC3, ESR1, ESR2, FGF2, FOS, GAPDH, GSK3A, GSTP1, HIF1A, HPRT1, IGF1R, IGF2R, MET, MSH2, MVP, MYC, NAT2, NFKB1, NFKB2, NFKBIB, NFKBIE, PPARA, PPARD, PPARG, RARA, RARB, RARG, RB1, RELB, RPLP0, RXRA, RXRB, SOD1, SULT1E1, TNFRSF11A, TOP1, TOP2A, TOP2B, TP53, TPMT, UGCG, XPA, XPC
